Paper: PMC11613097
Source: Rummagene, which extracts columns of genes from supplementary tables. Genes are given as human symbols even where the study used another organism, and not in the table's order.

Column: CTM2-14-e70122-s002.xlsx-A_Huh7-si1419-RNA-seq_FC_0_67-GeneID
Genes (989): A2M, AAAS, AARS1, ABCA2, ABCB10, ABCB4, ABCB6, ABCC10, ABHD10, ABHD15, ACP4, ACSL4, ACSM2B, ACSS3, ACVR1B, ACY3, ADAM15, ADAM23, ADAR, ADAT2, ADGRA3, ADGRL2, ADH5, ADH6, ADI1, ADISSP, AFMID, AFP, AGAP1, AGMAT, AGMO, AGT, AGTPBP1, AHSG, AKR1C1, AKR1D1, ALAD, ALB, ALCAM, ALDH1B1, ALDH3A2, ALDH6A1, ALDH7A1, ALDOA, ALG6, AMMECR1, AMOT, ANAPC5, ANO10, ANO6, ANP32E, ANPEP, ANXA6, APEH, APOB, APOC3, APOH, APOO, APPL2, ARFGEF3, ARG1, ARHGAP33, ARPC1A, ARPC1B, ARPIN, ARSA, ARSK, ARSL, ASB13, ASB16, ASB9, ASF1B, ASIC1, ASL, ASNS, ASPH, ASPSCR1, ASS1, ATF6, ATF6B, ATG7, ATOX1, ATP10D, ATP11A, ATP13A2, ATP2B2, ATP5MC1, ATP6V0D1, ATP6V0E2, ATPAF1, ATR, ATXN10, B3GAT3, B4GALNT1, B4GAT1, B9D1, BBX, BCAM, BCAT1, BCKDHB, BHMT2, BIVM, BLTP2, BLVRB, BRD3, BRDT, BRI3BP, BTBD2, BTN3A1, BTN3A2, BTN3A3, C17orf58, C1GALT1C1, C1QL3, C1RL, C20orf96, C21orf58, C2CD5, C2orf72, C3, C4BPA, C5, C5orf22, C8orf82, CABIN1, CADM4, CALR, CAMK2G, CAMKK2, CAP2, CARHSP1, CARNMT1, CASP6, CAT, CBS, CBX2, CCDC159, CCDC183, CCDC69, CCDC88C, CCDC92, CCHCR1, CCR6, CD302, CD38, CD99L2, CDCA7, CDCA7L, CDKN2A, CENPE, CENPM, CEP43, CEP78, CES1, CFAP107, CFAP97, CFH, CGREF1, CHAD, CHAMP1, CHCHD10, CHCHD5, CHDH, CHID1, CHMP6, CHN2, CHST13, CIT, CKB, CLCC1, CLN3, CLN6, CLPB, CLSTN1, CLU, CLYBL, CMBL, CNOT11, CNTN1, COCH, COL14A1, COL18A1, COL2A1, COL4A5, COL6A1, COLGALT1, COQ8A, CORO1A, CPB2, CPD, CPN2, CPOX, CPS1, CPSF3, CPVL, CRISP3, CRLF1, CSE1L, CSF3R, CTBS, CTNNBIP1, CTPS2, CTSB, CTSC, CTSD, CTSF, CXCL10, CYB5R3, CYP39A1, CYP4V2, CYRIA, CYSTM1, D2HGDH, DACH1, DAP, DCPS, DDC, DDI2, DECR1, DECR2, DENND11, DENND6A, DGLUCY, DHCR7, DHFR, DHTKD1, DIPK1A, DLK1, DMAC2L, DMGDH, DNASE2, DNPH1, DOCK1, DPAGT1, DPY19L3, DPYD, DPYSL5, DRAM1, DTD1, DTNB, DTWD2, DTX3L, DYDC2, E2F2, E2F5, E2F7, EBLN2, EBPL, ECHS1, ECI1, EDEM3, EEF2K, EEFSEC, EGF, EHMT2, EI24, EIF2AK1, EIF4EBP1, EIF4EBP2, EIF4G1, ELOVL6, EMID1, EML4, ENHO, ENPP2, ENTPD2, EPB41, EPHX2, EPN2, EPO, EPRS1, ERAP2, ERMP1, ERO1A, ERP29, ESPL1, ETV1, ETV4, ETV5, EVC, EVL, EZH1, F12, F5, FADS1, FADS2, FAH, FAM111A, FAM111B, FAM162B, FAM168A, FAM184A, FAM20A, FAM216A, FAM217B, FAM234A, FAR2, FASN, FBP1, FBXO22, FBXO9, FCGRT, FECH, FGFR4, FIGNL2, FKBP7, FKBP8, FKBP9, FN1, FNDC4, FOLH1, FOXN3, FOXRED2, FRAS1, FTH1, FTO, FTSJ1, G3BP1, G6PD, GAA, GALK1, GAMT, GANAB, GAS2L3, GATD1, GATM, GBE1, GC, GCAT, GCHFR, GCKR, GCNT2, GCSH, GJB1, GK, GK5, GLB1, GLCE, GLG1, GLYCTK, GM2A, GMPS, GNG4, GNPTAB, GNS, GOLM2, GP1BB, GPAA1, GPAM, GPC2, GPC3, GPI, GPSM2, GPX7, GRB14, GREB1, GRHPR, GSS, GSTA1, GSTA2, GSTK1, GSTM2, GTF2I, GUCY2C, GUSB, GYS1, H2AZ2, H2BC11, H2BC12, H2BC5, H6PD, HACD3, HADH, HADHA, HAL, HAUS1, HBA2, HBB, HDAC11, HEATR3, HEBP1, HELB, HEPH, HEXD, HFE, HGD, HGSNAT, HIPK2, HLF, HLTF, HMCN2, HMGA1, HMGA2, HMGCS2, HMGN1, HOOK1, HP1BP3, HPF1, HPS3, HSD11B2, HSD17B4, HSP90B1, HSPG2, HTATIP2, HTT, HUWE1, HYOU1, IARS1, ICA1L, ICMT, IDE, IDH1, IDH2, IFIT1, IFITM1, IFITM2, IFITM3, IGF2, IGFLR1, IGSF6, IL17RB, IL27RA, IMPDH1, INS-IGF2, INTS7, INVS, IPO8, IPO9, IQGAP2, IQSEC1, IRAG2, IRAK1BP1, IRF2, ISOC1, ISOC2, ITGA1, ITGAL, ITIH2, ITM2B, ITM2C, ITPK1, IVD, KCNJ3, KCTD17, KCTD20, KDELR1, KDM1A, KDM1B, KHK, KIAA0232, KIAA1217, KIAA1549, KIAA1958, KLF15, KLHL23, KNG1, KRTAP20-2, LANCL1, LAPTM4B, LARS1, LDHA, LDOC1, LHPP, LIG1, LIMK1, LMNB1, LOC107987269, LONP1, LPCAT1, LPCAT4, LRP11, LRP1B, LRP3, LRP5, LRP8, LRRC28, LRRC31, LRRC58, LSS, LY75, LY75-CD302, LYG1, LYZ, MACF1, MACROD1, MAL2, MAN1A1, MAN1A2, MAN2B1, MANEA, MANSC1, MAOB, MAP1A, MAP2K6, MAPK3, MAPK8, MAPRE3, MARVELD1, MASP1, MBL2, MBOAT4, MBTPS1, MCCC2, MCM4, MCM5, MCM6, MCRIP1, MDGA2, MECR, MEP1A, MEX3A, MFAP2, MFSD8, MGAT5, MGLL, MGST1, MIF, MIMS2, MKI67, MMD, MMP11, MMP16, MNS1, MOCOS, MOSPD3, MPHOSPH9, MPI, MPV17L, MT-ND1, MT-ND2, MT-ND5, MT-ND6, MTARC1, MTHFD1, MTMR4, MTTP, MXD4, MYCN, MYH10, MYO1D, MYPOP, NAA40, NAALAD2, NAE1, NAGS, NAV3, NAXE, NCAPD2, NCAPD3, NCAPG2, NDRG3, NDUFV3, NEU4, NFIC, NGEF, NID1, NIPSNAP1, NIPSNAP2, NIT2, NLN, NLRP1, NME3, NMT1, NNT, NOMO1, NOMO2, NOMO3, NOP14, NPDC1, NPEPL1, NR1H4, NREP, NRIP2, NT5DC1, NT5DC2, NUCB1, NUCKS1, NUDT8, NUP210, NUP214, NXPE3, OAF, ONECUT1, OOEP, OR2A7, ORM1, P2RY6, P3H3, P4HA1, P4HB, PABPC1, PAFAH1B3, PAGE1, PAH, PAICS, PANX2, PAPSS1, PAQR9, PARP1, PARP9, PBX2, PBXIP1, PCBD1, PCCB, PCDHB13, PCDHB14, PCDHB16, PCDHB2, PCDHB3, PCDHB5, PCDHB8, PCDHGA10, PCDHGA12, PCDHGA2, PCDHGA4, PCDHGA7, PCDHGB1, PCDHGB5, PCDHGB7, PCDHGC3, PCK2, PCMTD2, PCOLCE2, PCSK6, PCSK9, PCYOX1, PDIA3, PDIA4, PDIA5, PDIA6, PDK1, PDK3, PEBP1, PECR, PEG10, PEX1, PFKL, PGGHG, PGM1, PHGDH, PHKB, PHOSPHO2-KLHL23, PHYH, PIF1, PIGU, PIGZ, PIH1D1, PIK3C2B, PIK3R2, PIP4P2, PIR, PKD2, PLA2G7, PLBD1, PLBD2, PLCXD1, PLD1, PLD3, PLOD1, PLOD2, PLPPR5, PLTP, PML, PNPLA3, PODXL2, POGLUT3, POLA1, POLA2, POLR2A, PON1, POU6F1, PPARGC1B, PPDPF, PPFIA2, PPIC, PPM1H, PPP2R5D, PPP3CB, PPP6R2, PRDX2, PRKCA, PRKCSH, PRKDC, PRKX, PRLR, PROS1, PROSER1, PRR5, PRTG, PRXL2A, PRXL2B, PSAP, PSAT1, PSIP1, PSMD3, PSME1, PTMA, PTPRA, PUS7, PVRIG, PYCR1, PYGL, QPRT, R3HDM1, RAB11FIP4, RAB26, RAB3A, RAC3, RAD23A, RAI1, RALGAPA2, RAVER1, RBBP7, RBFOX2, RBL2, RBM43, RBP4, RBPMS2, RDH11, REEP6, REX1BD, RFLNB, RFPL1, RFX5, RFX7, RGL4, RGS12, RIBC2, RIN3, RNF144A, RNF157, RNPEPL1, ROR1, RPGR, RPL3, RPN2, RPS6KA3, RPUSD3, RRBP1, RRM1, RRM2, RTL10, RTL8B, RTN3, S100A9, SAC3D1, SACK1D, SALL2, SAPCD2, SARDH, SCARB1, SCD, SCLY, SCNN1A, SCRN2, SCTR, SDC1, SDHA, SDHAF4, SEC24D, SECISBP2, SELENON, SELENOP, SEMA4G, SEMA6B, SEPHS1, SEPTIN6, SERF1B, SERGEF, SERINC2, SERPINA1, SERPINA4, SERPINA5, SERPINA6, SERPIND1, SERPINF1, SERPINF2, SERPING1, SFXN5, SGPL1, SH3BP1, SH3GL1, SH3GLB2, SH3PXD2A, SHFL, SHKBP1, SIGMAR1, SKIC3, SLC16A3, SLC16A6, SLC17A1, SLC17A9, SLC19A1, SLC23A2, SLC25A10, SLC25A11, SLC25A15, SLC25A23, SLC25A27, SLC25A40, SLC29A4, SLC2A13, SLC31A1, SLC33A2, SLC35H1, SLC37A4, SLC38A3, SLC41A3, SLC43A3, SLC44A1, SLC47A1, SLC6A6, SLC6A9, SLC7A10, SLC7A2, SLCO1B3, SLCO4C1, SMAP2, SMARCB1, SMARCC1, SMC1A, SMIM1, SMIM14, SMO, SNTB1, SNX10, SNX24, SOAT1, SORD, SOX5, SOX9, SP110, SPAG5, SPATA24, SPC24, SPCS3, SPON2, SPTLC3, SRD5A3, SREBF1, SRRM2, ST3GAL4, ST6GAL1, ST6GALNAC4, ST6GALNAC6, STAP2, STEAP2, STEAP3, STIMATE, STIMATE-MUSTN1, STK39, STMN1, STRADA, STT3B, STXBP4, SULT1A1, SULT1A2, SUMF1, SUMF2, SVIP, SYNC, SYT2, TAB1, TACC1, TAP2, TARBP1, TAS2R4, TBC1D24, TBC1D2B, TBC1D4, TBC1D8B, TBCD, TBL1X, TCEA3, TDO2, TDRKH, TEAD2, TECR, TEDC2, TENM1, TERB2, TET1, TEX261, TF, TFDP1, TFDP2, TFF1, TFPI, TFRC, THBS4, THEM6, THOC3, TIMELESS, TIPE1, TIRAP, TM4SF4, TM7SF3, TMBIM4, TMEM106B, TMEM106C, TMEM129, TMEM132A, TMEM141, TMEM161A, TMEM170B, TMEM176A, TMEM176B, TMEM214, TMEM245, TMEM37, TMEM52, TMEM63A, TMEM82, TMEM97, TMPRSS12, TMT1A, TMT1B, TMTC4, TNFRSF13C, TNFSF10, TOP2A, TPD52, TPGS1, TPGS2, TPMT, TPP1, TRAP1, TRAPPC9, TRIM25, TRIM45, TSLIG3B, TSPAN6, TSPAN7, TST, TTC13, TTC3, TTC7B, TTLL1, TTLL12, TTR, TTYH3, TVP23A, TXNRD3, TYMS, UBE2L6, UBR3, UCHL1, UGT2B11, UHRF1, UNC93B1, UNKL, UQCRC1, UROS, USP45, VAMP4, VANGL2, VAX2, VCX, VGLL4, VPS36, VSNL1, VWA1, WASF3, WDR13, WFS1, WIF1, WIPF3, WWOX, XPOT, XYLB, XYLT2, ZBED3, ZBTB42, ZC3H7A, ZC3HAV1, ZC3HAV1L, ZDHHC1, ZFHX4, ZFP36L2, ZFYVE16, ZG16, ZMIZ1, ZNF318, ZNF395, ZNF618, ZNF652, ZNF771, ZSCAN23, ZYG11B

Column: CTM2-14-e70122-s002.xlsx-A_Huh7-si1419-RNA-seq_FC_0_67-Symbol
Genes (985): A2M, AAAS, AARS1, ABCA2, ABCB10, ABCB4, ABCB6, ABCC10, ABHD10, ABHD15, ACP4, ACSL4, ACSM2B, ACSS3, ACVR1B, ACY3, ADAM15, ADAM23, ADAR, ADAT2, ADGRA3, ADGRL2, ADH5, ADH6, ADI1, ADISSP, AFMID, AFP, AGAP1, AGMAT, AGMO, AGT, AGTPBP1, AHSG, AKR1C1, AKR1D1, ALAD, ALB, ALCAM, ALDH1B1, ALDH3A2, ALDH6A1, ALDH7A1, ALDOA, ALG6, AMMECR1, AMOT, ANAPC5, ANO10, ANO6, ANP32E, ANPEP, ANXA6, APEH, APOB, APOC3, APOH, APOO, APPL2, ARFGEF3, ARG1, ARHGAP33, ARPC1A, ARPC1B, ARPIN, ARSA, ARSK, ARSL, ASB13, ASB16, ASB9, ASF1B, ASIC1, ASL, ASNS, ASPH, ASPSCR1, ASS1, ATF6, ATF6B, ATG7, ATOX1, ATP10D, ATP11A, ATP13A2, ATP2B2, ATP5MC1, ATP6V0D1, ATP6V0E2, ATPAF1, ATR, ATXN10, B3GAT3, B4GALNT1, B4GAT1, B9D1, BBX, BCAM, BCAT1, BCKDHB, BHMT2, BIVM, BLTP2, BLVRB, BRD3, BRDT, BRI3BP, BTBD2, BTN3A1, BTN3A2, BTN3A3, C17orf58, C1GALT1C1, C1QL3, C1RL, C20orf96, C21orf58, C2CD5, C2orf72, C3, C4BPA, C5, C5orf22, C8orf82, CABIN1, CADM4, CALR, CAMK2G, CAMKK2, CAP2, CARHSP1, CARNMT1, CASP6, CAT, CBS, CBX2, CCDC159, CCDC183, CCDC69, CCDC88C, CCDC92, CCHCR1, CCR6, CD302, CD38, CD99L2, CDCA7, CDCA7L, CDKN2A, CENPE, CENPM, CEP43, CEP78, CES1, CFAP107, CFAP97, CFH, CGREF1, CHAD, CHAMP1, CHCHD10, CHCHD5, CHDH, CHID1, CHMP6, CHN2, CHST13, CIT, CKB, CLCC1, CLN3, CLN6, CLPB, CLSTN1, CLU, CLYBL, CMBL, CNOT11, CNTN1, COCH, COL14A1, COL18A1, COL2A1, COL4A5, COL6A1, COLGALT1, COQ8A, CORO1A, CPB2, CPD, CPN2, CPOX, CPS1, CPSF3, CPVL, CRISP3, CRLF1, CSE1L, CSF3R, CTBS, CTNNBIP1, CTPS2, CTSB, CTSC, CTSD, CTSF, CXCL10, CYB5R3, CYP39A1, CYP4V2, CYRIA, CYSTM1, D2HGDH, DACH1, DAP, DCPS, DDC, DDI2, DECR1, DECR2, DENND11, DENND6A, DGLUCY, DHCR7, DHFR, DHTKD1, DIPK1A, DLK1, DMAC2L, DMGDH, DNASE2, DNPH1, DOCK1, DPAGT1, DPY19L3, DPYD, DPYSL5, DRAM1, DTD1, DTNB, DTWD2, DTX3L, DYDC2, E2F2, E2F5, E2F7, EBLN2, EBPL, ECHS1, ECI1, EDEM3, EEF2K, EEFSEC, EGF, EHMT2, EI24, EIF2AK1, EIF4EBP1, EIF4EBP2, EIF4G1, ELOVL6, EMID1, EML4, ENHO, ENPP2, ENTPD2, EPB41, EPHX2, EPN2, EPO, EPRS1, ERAP2, ERMP1, ERO1A, ERP29, ESPL1, ETV1, ETV4, ETV5, EVC, EVL, EZH1, F12, F5, FADS1, FADS2, FAH, FAM111A, FAM111B, FAM162B, FAM168A, FAM184A, FAM20A, FAM216A, FAM217B, FAM234A, FAR2, FASN, FBP1, FBXO22, FBXO9, FCGRT, FECH, FGFR4, FIGNL2, FKBP7, FKBP8, FKBP9, FN1, FNDC4, FOLH1, FOXN3, FOXRED2, FRAS1, FTH1, FTO, FTSJ1, G3BP1, G6PD, GAA, GALK1, GAMT, GANAB, GAS2L3, GATD1, GATM, GBE1, GC, GCAT, GCHFR, GCKR, GCNT2, GCSH, GJB1, GK, GK5, GLB1, GLCE, GLG1, GLYCTK, GM2A, GMPS, GNG4, GNPTAB, GNS, GOLM2, GP1BB, GPAA1, GPAM, GPC2, GPC3, GPI, GPSM2, GPX7, GRB14, GREB1, GRHPR, GSS, GSTA1, GSTA2, GSTK1, GSTM2, GTF2I, GUCY2C, GUSB, GYS1, H2AZ2, H2BC11, H2BC12, H2BC5, H6PD, HACD3, HADH, HADHA, HAL, HAUS1, HBA2, HBB, HDAC11, HEATR3, HEBP1, HELB, HEPH, HEXD, HFE, HGD, HGSNAT, HIPK2, HLF, HLTF, HMCN2, HMGA1, HMGA2, HMGCS2, HMGN1, HOOK1, HP1BP3, HPS3, HSD11B2, HSD17B4, HSP90B1, HSPG2, HTATIP2, HTT, HUWE1, HYOU1, IARS1, ICA1L, ICMT, IDE, IDH1, IDH2, IFIT1, IFITM1, IFITM2, IFITM3, IGF2, IGFLR1, IGSF6, IL17RB, IL27RA, IMPDH1, INS-IGF2, INTS7, INVS, IPO8, IPO9, IQGAP2, IQSEC1, IRAG2, IRAK1BP1, IRF2, ISOC1, ISOC2, ITGA1, ITGAL, ITIH2, ITM2B, ITM2C, ITPK1, IVD, KCNJ3, KCTD17, KCTD20, KDELR1, KDM1A, KDM1B, KHK, KIAA0232, KIAA1217, KIAA1549, KIAA1958, KLF15, KLHL23, KNG1, KRTAP20-2, LANCL1, LAPTM4B, LARS1, LDHA, LDOC1, LHPP, LIG1, LIMK1, LMNB1, LONP1, LPCAT1, LPCAT4, LRP11, LRP1B, LRP3, LRP5, LRP8, LRRC28, LRRC31, LRRC58, LSS, LY75, LY75-CD302, LYG1, LYZ, MACF1, MACROD1, MAL2, MAN1A1, MAN1A2, MAN2B1, MANEA, MANSC1, MAOB, MAP1A, MAP2K6, MAPK3, MAPK8, MAPRE3, MARVELD1, MASP1, MBL2, MBOAT4, MBTPS1, MCCC2, MCM4, MCM5, MCM6, MCRIP1, MDGA2, MECR, MEP1A, MEX3A, MFAP2, MFSD8, MGAT5, MGLL, MGST1, MIF, MIMS2, MKI67, MMD, MMP11, MMP16, MNS1, MOCOS, MOSPD3, MPHOSPH9, MPI, MPV17L, MT-ND1, MT-ND2, MT-ND5, MT-ND6, MTARC1, MTHFD1, MTMR4, MTTP, MXD4, MYCN, MYH10, MYO1D, MYPOP, NAA40, NAALAD2, NAE1, NAGS, NAV3, NCAPD2, NCAPD3, NCAPG2, NDRG3, NDUFV3, NEU4, NFIC, NGEF, NID1, NIPSNAP1, NIPSNAP2, NIT2, NLN, NLRP1, NME3, NMT1, NNT, NOMO1, NOMO2, NOMO3, NOP14, NPDC1, NPEPL1, NR1H4, NREP, NRIP2, NT5DC1, NT5DC2, NUCB1, NUCKS1, NUDT8, NUP210, NUP214, NXPE3, OAF, ONECUT1, OOEP, OR2A7, ORM1, P2RY6, P3H3, P4HA1, P4HB, PABPC1, PAFAH1B3, PAGE1, PAH, PAICS, PANX2, PAPSS1, PAQR9, PARP1, PARP9, PBX2, PBXIP1, PCBD1, PCCB, PCDHB13, PCDHB14, PCDHB16, PCDHB2, PCDHB3, PCDHB5, PCDHB8, PCDHGA10, PCDHGA12, PCDHGA2, PCDHGA4, PCDHGA7, PCDHGB1, PCDHGB5, PCDHGB7, PCDHGC3, PCK2, PCMTD2, PCOLCE2, PCSK6, PCSK9, PCYOX1, PDIA3, PDIA4, PDIA5, PDIA6, PDK1, PDK3, PEBP1, PECR, PEG10, PEX1, PFKL, PGGHG, PGM1, PHGDH, PHKB, PHOSPHO2-KLHL23, PHYH, PIF1, PIGU, PIGZ, PIH1D1, PIK3C2B, PIK3R2, PIP4P2, PIR, PKD2, PLA2G7, PLBD1, PLBD2, PLCXD1, PLD1, PLD3, PLOD1, PLOD2, PLTP, PML, PNPLA3, PODXL2, POGLUT3, POLA1, POLA2, POLR2A, PON1, POU6F1, PPARGC1B, PPDPF, PPFIA2, PPIC, PPM1H, PPP2R5D, PPP3CB, PPP6R2, PRDX2, PRKCA, PRKCSH, PRKDC, PRKX, PRLR, PROS1, PROSER1, PRR5, PRTG, PRXL2A, PRXL2B, PSAP, PSAT1, PSIP1, PSMD3, PSME1, PTMA, PTPRA, PUS7, PVRIG, PYCR1, PYGL, QPRT, R3HDM1, RAB11FIP4, RAB26, RAB3A, RAC3, RAD23A, RAI1, RALGAPA2, RAVER1, RBBP7, RBFOX2, RBL2, RBM43, RBP4, RBPMS2, RDH11, REEP6, REX1BD, RFLNB, RFPL1, RFX5, RFX7, RGL4, RGS12, RIBC2, RIN3, RNF144A, RNF157, RNPEPL1, ROR1, RPGR, RPL3, RPN2, RPS6KA3, RPUSD3, RRBP1, RRM1, RRM2, RTL10, RTL8B, RTN3, S100A9, SAC3D1, SACK1D, SALL2, SAPCD2, SARDH, SCARB1, SCD, SCLY, SCNN1A, SCRN2, SCTR, SDC1, SDHA, SDHAF4, SEC24D, SECISBP2, SELENON, SELENOP, SEMA4G, SEMA6B, SEPHS1, SEPTIN6, SERF1B, SERGEF, SERINC2, SERPINA1, SERPINA4, SERPINA5, SERPINA6, SERPIND1, SERPINF1, SERPINF2, SERPING1, SFXN5, SGPL1, SH3BP1, SH3GL1, SH3GLB2, SH3PXD2A, SHFL, SHKBP1, SIGMAR1, SKIC3, SLC16A3, SLC16A6, SLC17A1, SLC17A9, SLC19A1, SLC23A2, SLC25A10, SLC25A11, SLC25A15, SLC25A23, SLC25A27, SLC25A40, SLC29A4, SLC2A13, SLC31A1, SLC33A2, SLC35H1, SLC37A4, SLC38A3, SLC41A3, SLC43A3, SLC44A1, SLC47A1, SLC6A6, SLC6A9, SLC7A10, SLC7A2, SLCO1B3, SLCO4C1, SMAP2, SMARCB1, SMARCC1, SMC1A, SMIM1, SMIM14, SMO, SNTB1, SNX10, SNX24, SOAT1, SORD, SOX5, SOX9, SP110, SPAG5, SPATA24, SPC24, SPCS3, SPON2, SPTLC3, SRD5A3, SREBF1, SRRM2, ST3GAL4, ST6GAL1, ST6GALNAC4, ST6GALNAC6, STAP2, STEAP2, STEAP3, STIMATE, STIMATE-MUSTN1, STK39, STMN1, STRADA, STT3B, STXBP4, SULT1A1, SULT1A2, SUMF1, SUMF2, SVIP, SYNC, SYT2, TAB1, TACC1, TAP2, TARBP1, TAS2R4, TBC1D24, TBC1D2B, TBC1D4, TBC1D8B, TBCD, TBL1X, TCEA3, TDO2, TDRKH, TEAD2, TECR, TEDC2, TENM1, TET1, TEX261, TF, TFDP1, TFDP2, TFF1, TFPI, TFRC, THBS4, THEM6, THOC3, TIMELESS, TIPE1, TIRAP, TM4SF4, TM7SF3, TMBIM4, TMEM106B, TMEM106C, TMEM129, TMEM132A, TMEM141, TMEM161A, TMEM170B, TMEM176A, TMEM176B, TMEM214, TMEM245, TMEM37, TMEM52, TMEM63A, TMEM82, TMEM97, TMPRSS12, TMT1A, TMT1B, TMTC4, TNFRSF13C, TNFSF10, TOP2A, TPD52, TPGS1, TPGS2, TPMT, TPP1, TRAP1, TRAPPC9, TRIM25, TRIM45, TSLIG3B, TSPAN6, TSPAN7, TST, TTC13, TTC3, TTC7B, TTLL1, TTLL12, TTR, TTYH3, TVP23A, TXNRD3, TYMS, UBE2L6, UBR3, UCHL1, UGT2B11, UHRF1, UNC93B1, UNKL, UQCRC1, UROS, USP45, VAMP4, VANGL2, VAX2, VCX, VGLL4, VPS36, VSNL1, VWA1, WASF3, WDR13, WFS1, WIF1, WIPF3, WWOX, XPOT, XYLB, XYLT2, ZBED3, ZBTB42, ZC3H7A, ZC3HAV1, ZC3HAV1L, ZDHHC1, ZFHX4, ZFP36L2, ZFYVE16, ZG16, ZMIZ1, ZNF318, ZNF395, ZNF618, ZNF652, ZNF771, ZNF83, ZSCAN23, ZYG11B

Column: CTM2-14-e70122-s002.xlsx-B_Huh7-siYBX1-RNA-seq_FC_0_67-GeneID
Genes (766): A1BG, AASDHPPT, ABCA2, ABCA5, ABCA7, ABCB1, ABHD4, ABI2, ACAP2, ACOT4, ACSL4, ACTN3, ADAMTSL4, ADAMTSL5, ADD3, ADGRD1, AFAP1L1, AFMID, AGPAT2, AGPAT3, AGPAT5, AGXT, AHSG, AIRIM, AJM1, AK4, AKIRIN1, ALDOC, ALPI, AMIGO2, ANGPTL3, ANKRD13C, ANPEP, APBB1IP, APOA1, APOH, AQP11, ARB2A, ARG1, ARHGDIA, ARHGEF3, ARL15, ARL2BP, ARL6, ARPP19, ARSK, ASAH2, ASAH2B, ASAP1, ASGR1, ASMTL, ASS1, ATL1, ATP1B2, ATP2B2, ATP2B4, ATP5MC1, ATP7B, ATP8B2, AVPI1, B3GALNT1, B4GALT6, BAHCC1, BET1, BICDL1, BLOC1S6, BMAL2, BMP8A, BOLA2B, BPNT2, BUB1B-PAK6, BZW1, C11orf58, C16orf46, C1QL1, C1QL4, C1QTNF6, C21orf91, C3, C3orf22, C5, C5orf24, CA12, CA5A, CAAP1, CALU, CANX, CARD18, CAV2, CBFB, CBLL1, CCDC126, CCDC134, CCDC149, CCDC183, CCDC24, CCDC68, CCDC8, CCL20, CCND1, CCNE1, CCNG1, CCNG2, CD14, CD38, CD9, CDA, CDC42SE2, CDH9, CDK17, CDKL5, CDKN1C, CDX2, CEP43, CHAC1, CHAD, CHCHD4, CHMP4B, CHPF, CHST10, CHST13, CILK1, CIMIP2A, CLCN2, CLDN14, CLDN4, CLDND1, CLGN, CLMB, CMTM1, CNDP2, CNEP1R1, COBLL1, CPEB4, CPS1, CPT1A, CRIP2, CRLF1, CTDNEP1, CXADR, CXCL16, CYB561, CYB561A3, CYB5D1, CYP27A1, CYP27B1, CYP2S1, CYP4F3, DAB1, DACT2, DCAF10, DCK, DCTN4, DDC, DDX21, DEPP1, DHCR7, DIO3, DIRAS1, DIXDC1, DLG1, DLK1, DLL4, DLX6, DMTN, DNAAF4, DNAJA4, DNAJB2, DNAJC10, DNAJC24, DND1, DOCK9, DPY19L4, DSG2, DUSP26, E2F5, EFHD1, EGFL7, EID3, EIF5A2, ELMOD2, EML6, ENTPD2, EPAS1, EPCAM, EPO, EPPK1, ERG28, ERO1B, ESPN, ETNK2, ETV1, F10, F12, F5, FABP1, FABP5, FAM110A, FAM124A, FAM151B, FAM186B, FAM20A, FAM220A, FAM222A, FAM229A, FAM234B, FAM8A1, FASN, FBXL3, FBXO28, FBXO30, FBXO36, FCGRT, FEM1B, FEM1C, FERMT3, FGA, FGB, FGG, FHOD1, FNDC4, FOXN4, FOXQ1, FRS2, FST, FTCD, FTL, FTO, FUT8, FZD3, FZD9, G6PD, GAN, GAS2L3, GCGR, GCH1, GCHFR, GCKR, GDI2, GDPD3, GDPD5, GHRL, GID4, GIPC2, GJB1, GK, GLYCTK, GMNC, GNPNAT1, GOLGA7, GOLPH3L, GP1BB, GPATCH11, GPC5, GPR157, GPSM1, GRAMD1C, GRHL1, GSN, GSTT2B, H2AC15, H2AC16, H2AC7, H2AX, H2BC18, H2BC21, H2BC9, H3C13, H3C2, H3C3, H4C12, H4C9, H6PD, HACD1, HACD2, HAL, HAMP, HCAR2, HCAR3, HCCS, HDAC11, HELB, HEPACAM2, HERPUD1, HMGCS1, HMX3, HOOK1, HOXA11, HOXA2, HOXA5, HOXC8, HP, HPN, HSD17B12, HSD17B2, HSPA12B, HSPA1L, HSPA9, HYOU1, ICAM4, ICOSLG, ID2, IDI1, IFITM3, IFT172, IGDCC3, IGF2, IGFBP6, IGIP, IGSF3, IHH, IKZF5, IL11RA, IL12A, IL17D, IL17RB, IL17RE, IL27RA, INS-IGF2, IRAG2, ITCH, ITGA2, ITGB5, ITIH1, ITPKA, JAZF1, JKAMP, KANK4, KARS1, KCNK5, KCTD5, KDELR2, KDF1, KDM7A, KHK, KIF12, KLHL5, KLHL8, LARGE2, LBX2, LCAT, LCN12, LCOR, LDLRAP1, LECT2, LEMD2, LEMD3, LGALS3BP, LGR5, LHFPL2, LIN7C, LIN9, LIPG, LITAF, LMF1, LOC105372704, LRFN4, LRP4, LRRC3, LTK, LY75, LYPD6B, LYRM7, MAB21L4, MAML1, MAN1A1, MAN2A2, MAP2K6, MARCHF9, MASP2, MBNL1, MEF2A, MEF2B, MEX3C, MFAP4, MGAT4A, MIB1, MIXL1, MLXIPL, MNAT1, MPC1, MPZL2, MRPL18, MRPS6, MSMO1, MSRB1, MST1, MSX1, MTARC1, MTHFD2, MTMR7, MTR, MVD, MVK, MYCN, MYO5B, MZT1, NACC2, NANOS1, NAT14, NCEH1, NDFIP1, NDRG1, NGLY1, NHLRC2, NID1, NIF3L1, NIPAL1, NKX3-2, NMB, NNAT, NOC3L, NODAL, NOL9, NOTCH1, NOXO1, NPDC1, NPIPB4, NPLOC4, NPM2, NR0B2, NRTN, NT5E, NUP50, NUP62CL, NUS1, NXPE3, NXPH4, OBSL1, OCLN, OIT3, ONECUT1, ORM1, ORM2, ORMDL1, OTUD6B, OXT, P2RY11, P4HA1, PAK2, PAK4, PALS1, PAQR9, PARP12, PAX8, PCOLCE2, PCSK9, PDIA4, PDIA5, PDK1, PDZD8, PDZK1, PEX13, PEX26, PFKFB4, PHKA2, PHLPP2, PI3, PI4K2B, PIBF1, PID1, PIGA, PIGP, PIK3C2A, PIP4K2B, PITX2, PITX3, PLA2G12B, PLAGL2, PLCD1, PLEKHA1, PLEKHG6, PLOD2, PLPP7, PLPPR3, PLSCR4, PMP22, PNMA3, PNMT, PNPLA3, PON2, PON3, PPAT, PPM1K, PPP1R26, PPP2R1B, PPTC7, PRDM1, PRDM11, PRKAB2, PRKCZ, PRODH2, PRR5, PRTG, PRXL2B, PSAT1, PSEN2, PSPN, PTEN, PTGDR2, PTMA, PTP4A3, PTPRU, PTRHD1, PURA, PVRIG, PYCR1, PYGL, QTMAN, QTRT2, RAB17, RAB8B, RAMP1, RAP1A, RAPH1, RARRES2, RASSF3, RBM23, RBP2, RBP4, RBPJ, RBPMS2, RCN3, RCOR1, REEP1, REEP6, RHBDF2, RHOU, RND2, RNF128, RNF146, RNF208, RNF4, RNF40, RNGTT, RPS24, RRM2, RTN4R, RUMY1, RUNDC1, RUNX1, RUVBL1, S1PR1, SACS, SAMD10, SAMD11, SARDH, SARM1, SBDS, SCAF11, SCARB1, SCARF2, SCRN3, SCUBE3, SCX, SDC3, SDHD, SEC22B, SEMA3F, SEMA4G, SEPHS1, SEPTIN5, SERINC5, SERPINA1, SERPIND1, SERPINF2, SERPING1, SFT2D1, SFXN3, SGPL1, SH3BGRL2, SHANK3, SHROOM3, SIDT2, SIKE1, SLC11A2, SLC15A1, SLC17A9, SLC18A2, SLC22A31, SLC22A5, SLC23A1, SLC25A24, SLC25A30, SLC25A36, SLC25A45, SLC26A2, SLC27A2, SLC29A4, SLC2A10, SLC30A10, SLC30A6, SLC31A1, SLC34A3, SLC35A5, SLC35D1, SLC35E1, SLC35F5, SLC35G1, SLC38A3, SLC38A4, SLC39A10, SLC39A5, SLC43A1, SLC45A3, SLC46A1, SLC4A5, SLC51B, SLC67A1, SLC6A12, SLC6A9, SLC7A2, SLC7A5, SLC9A7, SLCO1B3, SLCO4C1, SLPI, SMCHD1, SMIM1, SMIM14, SMIM8, SMPDL3B, SNAP25, SNRNP27, SNTB1, SNX18, SNX22, SOAT2, SOCS5, SOD3, SOWAHA, SP5, SPAG1, SPAST, SPATA25, SPHK2, SPINK13, SPOPL, SPRTN, SQLE, SREK1IP1, SRSF12, SSTR5, ST3GAL5, ST6GALNAC6, STAM, STAM2, STAU1, STC2, STEAP2, STK32C, STK40, STOX1, STT3B, STX6, STXBP6, STYX, SUN2, SYNGR2, TAC4, TACC1, TAMALIN, TBC1D8B, TBKBP1, TBL1XR1, TBX1, TEF, TF, TFAM, TFCP2, TFPI, TFR2, TFRC, TGFBI, THEM5, TIMP2, TIMP3, TLE2, TM6SF2, TM7SF2, TM9SF1, TMEM109, TMEM135, TMEM150A, TMEM170A, TMEM176A, TMEM176B, TMEM179B, TMEM182, TMEM184C, TMEM245, TMEM248, TMEM260, TMEM267, TMEM45A, TMEM45B, TMEM64, TMEM9B, TMTC3, TMTC4, TNFRSF13C, TNFRSF6B, TNRC6A, TOMM20L, TOR1AIP2, TP53INP1, TPD52, TRAM1, TRIM2, TRIM41, TRIM6, TRIP13, TRUB1, TTC22, TTC7B, TTC8, TTPA, TUBB4B, TVP23C, TVP23C-CDRT4, TXNRD1, TYW3, UBE2J1, UBE2K, UBXN2B, UGGT1, UHMK1, ULBP3, UNC5B, UNG, UQCRQ, USP12, USP19, USP50, VAMP1, VANGL1, VDAC1, VMO1, VPS36, VPS37D, VRK3, VWCE, WDFY1, WDR76, WIF1, WNK4, WNT10B, WNT11, WSCD1, XPO4, YBX1, YOD1, YPEL3, ZC3HAV1L, ZDHHC2, ZDHHC23, ZDHHC4, ZFPM1, ZFYVE28, ZG16, ZIC5, ZMAT3, ZNF280B, ZNF385C, ZNF74, ZP3

Column: CTM2-14-e70122-s002.xlsx-B_Huh7-siYBX1-RNA-seq_FC_0_67-Symbol
Genes (760): A1BG, AASDHPPT, ABCA2, ABCA5, ABCA7, ABCB1, ABHD4, ABI2, ACAP2, ACOT4, ACSL4, ACTN3, ADAMTSL4, ADAMTSL5, ADD3, ADGRD1, AFAP1L1, AFMID, AGPAT2, AGPAT3, AGPAT5, AGXT, AHSG, AIRIM, AJM1, AK4, AKIRIN1, ALDOC, ALPI, AMIGO2, ANGPTL3, ANKRD13C, ANPEP, APBB1IP, APOA1, APOH, AQP11, ARB2A, ARG1, ARHGDIA, ARHGEF3, ARL15, ARL2BP, ARL6, ARPP19, ARSK, ASAH2, ASAH2B, ASAP1, ASGR1, ASMTL, ASS1, ATL1, ATP1B2, ATP2B2, ATP2B4, ATP5MC1, ATP7B, ATP8B2, AVPI1, B3GALNT1, B4GALT6, BAHCC1, BET1, BLOC1S6, BMAL2, BMP8A, BOLA2B, BPNT2, BZW1, C11orf58, C16orf46, C1QL1, C1QL4, C1QTNF6, C21orf91, C3, C3orf22, C5, C5orf24, CA12, CA5A, CAAP1, CALU, CANX, CARD18, CAV2, CBFB, CBLL1, CCDC126, CCDC134, CCDC149, CCDC183, CCDC24, CCDC68, CCDC8, CCL20, CCND1, CCNE1, CCNG1, CCNG2, CD14, CD38, CD9, CDA, CDC42SE2, CDH9, CDK17, CDKL5, CDKN1C, CDX2, CEP43, CHAC1, CHAD, CHCHD4, CHMP4B, CHPF, CHST10, CHST13, CILK1, CIMIP2A, CLCN2, CLDN14, CLDN4, CLDND1, CLGN, CLMB, CMTM1, CNDP2, CNEP1R1, COBLL1, CPEB4, CPS1, CPT1A, CRIP2, CRLF1, CTDNEP1, CXADR, CXCL16, CYB561, CYB561A3, CYB5D1, CYP27A1, CYP27B1, CYP2S1, CYP4F3, DAB1, DACT2, DCAF10, DCK, DCTN4, DDC, DDX21, DEPP1, DHCR7, DIO3, DIRAS1, DIXDC1, DLG1, DLK1, DLL4, DLX6, DMTN, DNAAF4, DNAJA4, DNAJB2, DNAJC10, DNAJC24, DND1, DOCK9, DPY19L4, DSG2, DUSP26, E2F5, EFHD1, EGFL7, EID3, EIF5A2, ELMOD2, EML6, ENTPD2, EPAS1, EPCAM, EPO, EPPK1, ERG28, ERO1B, ESPN, ETNK2, ETV1, F10, F12, F5, FABP1, FABP5, FAM110A, FAM124A, FAM151B, FAM186B, FAM20A, FAM220A, FAM222A, FAM229A, FAM234B, FAM8A1, FASN, FBXL3, FBXO28, FBXO30, FBXO36, FCGRT, FEM1B, FEM1C, FERMT3, FGA, FGB, FGG, FHOD1, FNDC4, FOXN4, FOXQ1, FRS2, FST, FTCD, FTL, FTO, FUT8, FZD3, FZD9, G6PD, GAN, GAS2L3, GCGR, GCH1, GCHFR, GCKR, GDI2, GDPD3, GDPD5, GHRL, GID4, GIPC2, GJB1, GK, GLYCTK, GMNC, GNPNAT1, GOLGA7, GOLPH3L, GP1BB, GPATCH11, GPC5, GPR157, GPSM1, GRAMD1C, GRHL1, GSN, GSTT2B, H2AC15, H2AC16, H2AC7, H2AX, H2BC18, H2BC21, H2BC9, H3C13, H3C2, H3C3, H4C12, H4C9, H6PD, HACD1, HACD2, HAL, HAMP, HCAR2, HCAR3, HCCS, HDAC11, HELB, HEPACAM2, HERPUD1, HMGCS1, HMX3, HOOK1, HOXA11, HOXA2, HOXA5, HOXC8, HP, HPN, HSD17B12, HSD17B2, HSPA12B, HSPA1L, HSPA9, HYOU1, ICAM4, ICOSLG, ID2, IDI1, IFITM3, IFT172, IGDCC3, IGF2, IGFBP6, IGIP, IGSF3, IHH, IKZF5, IL11RA, IL12A, IL17D, IL17RB, IL17RE, IL27RA, INS-IGF2, IRAG2, ITCH, ITGA2, ITGB5, ITIH1, ITPKA, JAZF1, JKAMP, KANK4, KARS1, KCNK5, KCTD5, KDELR2, KDF1, KDM7A, KHK, KIF12, KLHL5, KLHL8, LARGE2, LBX2, LCAT, LCN12, LCOR, LDLRAP1, LECT2, LEMD2, LEMD3, LGALS3BP, LGR5, LHFPL2, LIN7C, LIN9, LIPG, LITAF, LMF1, LOC105372704, LRFN4, LRP4, LRRC3, LTK, LY75, LYPD6B, LYRM7, MAB21L4, MAML1, MAN1A1, MAN2A2, MAP2K6, MARCHF9, MASP2, MBNL1, MEF2A, MEF2B, MEX3C, MFAP4, MGAT4A, MIB1, MIXL1, MLXIPL, MNAT1, MPC1, MPZL2, MRPL18, MRPS6, MSMO1, MSRB1, MST1, MSX1, MTARC1, MTHFD2, MTMR7, MTR, MVD, MVK, MYCN, MYO5B, MZT1, NACC2, NANOS1, NAT14, NCEH1, NDFIP1, NDRG1, NGLY1, NHLRC2, NID1, NIF3L1, NIPAL1, NKX3-2, NMB, NNAT, NOC3L, NODAL, NOL9, NOTCH1, NOXO1, NPDC1, NPIPB4, NPLOC4, NPM2, NR0B2, NRTN, NT5E, NUP50, NUP62CL, NUS1, NXPE3, NXPH4, OBSL1, OCLN, OIT3, ONECUT1, ORM1, ORM2, ORMDL1, OTUD6B, OXT, P2RY11, P4HA1, PAK2, PAK4, PALS1, PAQR9, PARP12, PAX8, PCOLCE2, PCSK9, PDIA4, PDIA5, PDK1, PDZD8, PDZK1, PEX13, PEX26, PFKFB4, PHKA2, PHLPP2, PI3, PI4K2B, PIBF1, PID1, PIGA, PIGP, PIK3C2A, PIP4K2B, PITX2, PITX3, PLA2G12B, PLAGL2, PLCD1, PLEKHA1, PLEKHG6, PLOD2, PLSCR4, PMP22, PNMA3, PNMT, PNPLA3, PON2, PON3, PPAT, PPM1K, PPP1R26, PPP2R1B, PPTC7, PRDM1, PRDM11, PRKAB2, PRKCZ, PRODH2, PRR5, PRTG, PRXL2B, PSAT1, PSEN2, PSPN, PTEN, PTGDR2, PTMA, PTP4A3, PTPRU, PTRHD1, PURA, PVRIG, PYCR1, PYGL, QTMAN, RAB17, RAB8B, RAMP1, RAP1A, RAPH1, RARRES2, RASSF3, RBM23, RBP2, RBP4, RBPJ, RBPMS2, RCN3, RCOR1, REEP1, REEP6, RHBDF2, RHOU, RND2, RNF128, RNF146, RNF208, RNF4, RNF40, RNGTT, RPS24, RRM2, RTN4R, RUMY1, RUNDC1, RUNX1, RUVBL1, S1PR1, SACS, SAMD10, SAMD11, SARDH, SARM1, SBDS, SCAF11, SCARB1, SCARF2, SCRN3, SCUBE3, SCX, SDC3, SDHD, SEC22B, SEMA3F, SEMA4G, SEPHS1, SEPTIN5, SERINC5, SERPINA1, SERPIND1, SERPINF2, SERPING1, SFT2D1, SFXN3, SGPL1, SH3BGRL2, SHANK3, SHROOM3, SIDT2, SIKE1, SLC11A2, SLC15A1, SLC17A9, SLC18A2, SLC22A31, SLC22A5, SLC23A1, SLC25A24, SLC25A30, SLC25A36, SLC25A45, SLC26A2, SLC27A2, SLC29A4, SLC2A10, SLC30A10, SLC30A6, SLC31A1, SLC34A3, SLC35A5, SLC35D1, SLC35E1, SLC35F5, SLC35G1, SLC38A3, SLC38A4, SLC39A10, SLC39A5, SLC43A1, SLC45A3, SLC46A1, SLC4A5, SLC51B, SLC67A1, SLC6A12, SLC6A9, SLC7A2, SLC7A5, SLC9A7, SLCO1B3, SLCO4C1, SLPI, SMCHD1, SMIM1, SMIM14, SMIM8, SMPDL3B, SNAP25, SNRNP27, SNTB1, SNX18, SNX22, SOAT2, SOCS5, SOD3, SOWAHA, SP5, SPAG1, SPAST, SPATA25, SPHK2, SPINK13, SPOPL, SPRTN, SQLE, SREK1IP1, SRSF12, SSTR5, ST3GAL5, ST6GALNAC6, STAM, STAM2, STAU1, STC2, STEAP2, STK32C, STK40, STOX1, STT3B, STX6, STXBP6, STYX, SUN2, SYNGR2, TAC4, TACC1, TAMALIN, TBC1D8B, TBKBP1, TBL1XR1, TBX1, TEF, TF, TFAM, TFCP2, TFPI, TFR2, TFRC, TGFBI, THEM5, TIMP2, TIMP3, TLE2, TM6SF2, TM7SF2, TM9SF1, TMEM109, TMEM135, TMEM150A, TMEM170A, TMEM176A, TMEM176B, TMEM179B, TMEM182, TMEM184C, TMEM245, TMEM248, TMEM260, TMEM45A, TMEM45B, TMEM64, TMEM9B, TMTC3, TMTC4, TNFRSF13C, TNFRSF6B, TNRC6A, TOMM20L, TOR1AIP2, TP53INP1, TPD52, TRAM1, TRIM2, TRIM41, TRIM6, TRIP13, TRUB1, TTC22, TTC7B, TTC8, TTPA, TUBB4B, TVP23C, TVP23C-CDRT4, TXNRD1, TYW3, UBE2J1, UBE2K, UBXN2B, UGGT1, UHMK1, ULBP3, UNC5B, UNG, UQCRQ, USP12, USP19, USP50, VAMP1, VANGL1, VDAC1, VMO1, VPS36, VPS37D, VRK3, VWCE, WDFY1, WDR76, WIF1, WNK4, WNT10B, WNT11, WSCD1, XPO4, YBX1, YOD1, YPEL3, ZC3HAV1L, ZDHHC2, ZDHHC23, ZDHHC4, ZFPM1, ZFYVE28, ZG16, ZIC5, ZMAT3, ZNF280B, ZNF385C, ZNF74, ZP3
